Paper: PMC5910604
Source: Rummagene, which extracts columns of genes from supplementary tables. Genes are given as human symbols even where the study used another organism, and not in the table's order.

Column: 12944_2018_741_MOESM2_ESM.xlsx-Sheet1-Gene
Caption: SNE liver samples as compared with control animals’ (p < 0.05) were observed (Fig. **2**)  Table S2. Details for genes and pathways relevant to lipid metabolism mediating the preventive effects of BS15 treatment bases on SNE chickens. (XLSX 13 kb)
Genes (18): ABCG1, ACOT12, AOAH, ATP10D, BLK, BMP5, CD14, CYP17A1, EEF1A2, FUT8, IL1B, LPCAT1, LYN, PAQR8, PIK3R5, PLA2G4A, PLIN2, TLR4

Column: 12944_2018_741_MOESM3_ESM.xlsx-Sheet1-id
Caption: decreased expression of 66 genes were found in the livers of BS15-disposed chickens (Fig. **3**)  Table S3. Details for regulatory genes and pathways related to lipid metabolism in comparison of control group and BS15 group. (XLSX 42 kb)
Genes (85): ABCA12, ABHD6, ACSBG1, ADRA1D, AOX1, ARHGAP40, ASB12, ASS1, BCAT1, CAP2, CEMIP, CEP162, CES1, CFD, CNRIP1, CNTFR, CTSG, CYP2C8, DUSP5, DYNLL1, EMID1, ENPP3, EPB41L3, FIBP, FOS, GALNT12, GHR, GIMAP5, GPC1, GSDMA, H4C4, HEYL, HGH1, HTR1D, HYKK, IGFBP2, IGSF6, IHH, KCTD17, KRT19, LIPC, LPAR2, LPP, MAZ, MFNG, MILR1, MRPL17, MYH7, MYO1A, NAE1, NCF2, NT5DC2, OSBPL10, PCDH12, PEX11A, PID1, PLA2G4A, PLIN1, PLIN2, PRAM1, PTGES2, RAB3B, RIPOR2, S100A11, S100A16, SALL3, SEMA3C, SERPINA5, SERPINE2, SH3YL1, SIGLEC1, STEAP4, SULT1B1, SYBU, TBCA, TC2N, THOC3, THSD7B, TMEM109, TRIM14, TRPA1, TUBB6, TUSC1, VWA1, VWA2

Column: 12944_2018_741_MOESM1_ESM.xlsx-Sheet1-id
Caption: as compared with control animals’ (p < 0.05) were observed (Fig. 2, Additional file **1**)  Table S1. Details for regulatory genes and pathways related to lipid metabolism in comparison of control group and SNE group. (XLSX 120 kb)
Genes (293): ABCC5, ABCG1, ABI3BP, ACOT12, ACP5, ACSBG1, ADCY3, ADCY7, ADORA3, ADRA1D, ADRB2, AFF2, AGR2, AK3, AKAP6, ALDH1A3, ALOX5AP, AMN, ANKRD22, ANKRD34B, ANXA6, AOAH, APCDD1L, ARHGDIB, ARHGEF19, ARPC1B, ASS1, ATP10D, ATP2A3, ATP2B2, AVPR1A, B3GLCT, B3GNT9, BCAT1, BEAN1, BHMT, BLK, BMP5, BMP6, BPI, BRINP1, C1QA, C1QB, C1QC, C3AR1, CAB39L, CACFD1, CACNA1D, CAPSL, CAST, CBY2, CCDC73, CCR2, CD14, CD180, CD1B, CD38, CD48, CD69, CD74, CD80, CD83, CDC42SE2, CDH4, CDH5, CEP120, CHN2, CHRNA6, CHST15, CIMIP4, CLCN2, CLDN10, CMTM7, CNN2, CNRIP1, COL14A1, COL6A2, COL8A1, COLGALT2, CORO6, COTL1, CRHR1, CSGALNACT1, CTNNAL1, CTSG, CTSS, CX3CR1, CYP17A1, CYP1B1, CYRIA, CYSLTR2, DCN, DIO2, DNAH7, DNASE2B, DOCK2, DRAM1, EEF1A2, EFNA5, EMID1, ENTPD2, EOMES, FAM107B, FAM149A, FBXL18, FBXO5, FCN2, FGF14, FGL2, FMNL1, FUT7, FUT8, GALNT1, GASK1B, GCNT1, GDF10, GDF2, GIMAP1, GNMT, GP1BA, GPR34, GPR65, GRAP, GREM2, GRHPR, GRIK4, GTSE1, HAVCR1, HCLS1, HHIP, HLA-DRA, HOMER1, HOPX, HTR1D, HTR7, IFNGR1, IGSF1, IGSF6, IKZF1, IL16, IL18, IL1B, IL2RA, IL2RG, INF2, ITGA4, KBTBD13, KCNA3, KCNAB2, KCNG3, KCNMA1, KCNMB1, KCTD17, KIAA1958, KIF2C, KIRREL1, LAPTM5, LCP1, LCP2, LGALS3, LIPA, LITAF, LOXL2, LPAR2, LPCAT1, LRFN5, LRP2BP, LRRC25, LRRC75A, LY86, LYN, MAFB, MAN1C1, MARCO, MCTP1, MERTK, METTL24, MKI67, MMEL1, MPEG1, MRC2, MSH3, MUC13, NADK2, NANOS1, NARF, NDST4, NDUFS4, NELL2, NFAM1, NFATC2, NGB, NID2, NIPSNAP3A, NRK, NRXN1, OLFML2B, ONECUT3, OSCP1, P2RY10, P2RY8, PAG1, PAPSS1, PAQR8, PARVB, PCDH18, PCDHGC3, PDCD1LG2, PIK3R5, PKM, PLA2G4A, PLAU, PLCD1, PLEKHA2, PLEKHO2, PLIN2, PLOD2, PLPP7, PLXNA2, PLXNC1, PPP1R1B, PRIMA1, PRKCB, PTAFR, PTPN5, PTPRC, PTPRE, PXDN, PYROXD2, RAC2, RAPGEF4, RASSF2, RBM38, RFTN1, RGS18, RGS19, RGS5, RHOU, RNF150, RUNX3, RYR3, S100A11, S100A16, SAMSN1, SCN4A, SCN9A, SCUBE2, SCUBE3, SDC1, SELPLG, SEMA3C, SERPINA5, SGO2, SIGLEC1, SLA, SLBP, SLC12A8, SLC24A4, SLC2A6, SLCO4C1, SLIT2, SPEF2, SPI1, SPIRE2, ST6GALNAC1, SYNE3, TAS1R3, TCF15, TGFBI, THBD, THEMIS2, TIMD4, TIPE1, TLR4, TMEM229B, TMEM47, TMEM68, TNFAIP2, TNFRSF1B, TNFRSF21, TNFSF11, TOR4A, TTC12, TTLL9, UCHL1, VAMP2, VCAM1, VSIG4, WDR73, XCL1, XCR1, XKR4, ZFYVE16

Column: 12944_2018_Article_741.nxml--Gene_name
Caption: II (TaKaRa, Dalian, China). The primer sequences for qRT-PCR verification are listed in Table **5**  Primer sequences used in quantitative qRT-PCR analysisFABP2ACSBG1PLIN1PLIN2PLA2G4AGADPH
Genes (5): ACSBG1, FABP2, PLA2G4A, PLIN1, PLIN2
